Gene lists read by software from the paper's tables and supplementary files (Rummagene). Names were converted to human gene symbols, whatever the organism studied; row order is not kept.

Genes (12): BMAL1, BNIP1, CFAP263, CNTN4, E2F7, ERC1, ETNK1, GLI3, PSMD1, SHISA2, SIPA1L1, STIM2
Column: 1471-2350-8-S1-S12-S1.doc-0-Table_A1_The_25_SNPs_with_lowest_FBAT_association_test_p-values_with_hemostatic_factors_measured_at_exam_5_7
Caption: for hemostatic factors, and in Table 3 for hematological phenotypes. The lowest GEE p-value (4.5***1**)  Additional file 1The 25 SNPs with lowest FBAT association test p-values are presented in Additional data file 1, Table A1 and Table A2, respectively  Click here for file

Genes (7): ATG4C, LGALSL, LRRC7, SLC9C1, SMYD3, VAV3, ZNF165
Column: 1471-2350-8-S1-S12.nxml--Genes_within_60_kb
Caption: residing in or near known candidate genes for hemostatic factors are presented in Table **7**  Association between SNPs in/near known hemostatic candidate genes, and the corresponding phenotypesF7FGGITGB3SERPINE1VWF

Genes (6): ANKRD30A, CRIM1, MDGA2, PDGFC, RNF144B, TAB2
Column: 1471-2350-8-S1-S12.nxml--Genes_within_60_Kb

Genes (5): F7, FGG, ITGB3, SERPINE1, VWF
Column: 1471-2350-8-S1-S12.nxml--Candidate_Gene

Paper: PMC1995619
